Paper: PMC13795278
Source: Rummagene, which extracts columns of genes from supplementary tables. Genes are given as human symbols even where the study used another organism, and not in the table's order.

Column: jcb_202604135_tables1.xlsx-PKD2dTAG_Screen-GeneID; jcb_202604135_tables1.xlsx-CANXdTAG_Screen-GeneID; jcb_202604135_tables1.xlsx-cgfpdTAG_Screen-GeneID
Genes (2032): ALG2 USP17L13 RNF220 ZBTB8A PSMD8 USP29 PEDS1-UBE2V1 PSMB8 MARCHF10 PSMD4 USP42 SMPD4 DNAJC6 CALCOCO2 RNF217 PHF12 PIAS1 MIB1 MAP3K1 PSME3 RRAGC ARNT RNF8 VPS11 HM13 USP31 NAF1 RAB9B ATP6V0C UBE2I TFEB USP6 TMEM129 SGK1 BOK DIRAS3 ATRX KCMF1 KLHL9 TRIM35 SENP2 DCUN1D3 CAPNS1 KLHL29 KLHL8 FBXL19 TINCR SIAH2 RUVBL2 TRIM71 VCPIP1 ANKZF1 DAPK2 USP26 PHF10 KLHL17 UNC93B1 LONRF2 DNAJB9 SLC38A9 RING1 ALG1 NRROS KLHL2 MINDY4B BMI1 MTMR14 KCNB2 ADAM8 FASLG AP4E1 USP54 GNA11 WDR48 SH3RF2 MID1 PINK1 SPSB1 P4HB SMCR8 ERP29 USP9Y SDF2L1 RB1 TRAF5 RNF14 BIN1 BTBD17 DCAF15 FEM1A FBXO30 FKBP1A DTL CHFR UBE3C HSPA6 OSTC CCR2 WDR11 TRIM24 PPIL2 EIF2S1 RILP TRIM58 HYAL2 ASB5 PNPLA7 CAMK1D CUL1 HERPUD1 IRF2BPL ANAPC15 UBE2W LAMTOR3 PSMD1 RNF44 PDIA5 GMCL1 SERPINA1 SLC66A1 CAT KLHL1 TMEM92 ASB6 UBE3A TLR7 OTUB2 FGFR3 RBBP6 RCBTB2 PDIA3 LMTK3 UCHL1 ATP5F1B DLC1 PSMG2 KMT2B USP33 PDZRN4 KPTN OIT3 AMBRA1 RNF34 RNF13 POMP KCTD9 EDEM2 CUBN SPPL2A UBE2B KICS2 KCNC4 PAX2 DCAF8 RNF24 FBXL4 EMC4 KBTBD4 FBXL20 ZFYVE26 LAPTM4B RNF126 DCAF7 RPS6KB2 SIAE ZFTRAF1 NPC1 RNF144A CAND1 KLHL35 JKAMP ABTB1 TRIM33 GC THOC5 STAMBP GNB2 VPS35 FADD DPM3 CBLB BAG1 ATP6V1D KDM2B MGRN1 COPS6 ZNF598 SCAF11 KIF15 PSMC4 ATP11C TRIM37 PRKCSH TP53INP2 CCNB1IP1 PSMC2 PSMG3 UBR5 TAB3 PSMB2 MYO7A CHMP4B USP17L10 MYC WWP2 DTX3L MAPK8 KCNE2 KLHL14 TRIM59 MINDY2 RNF157 PSMD6 DCUN1D4 RAB11A AP1S2 MAPK1 TOR1A TRAIP BAG4 FBXO27 USP8 PLK4 EIF3H RNF222 RAB7A ITFG2 SEC61G PLK3 JADE1 USP39 XIAP TRIM39 TRIM17 IFI30 HLA-DOB ALG14 AP3M1 USP17L30 LGR6 PSMB9 TRIM38 TXNDC12 CAMK2A ZMYND11 FBXL5 TSPAN8 PLA2G4E NCKAP1 ATXN3L HDAC6 KLHL3 RPS6KB1 TULP4 WIPI1 MTF2 AP3B1 HECTD1 CTSA ZFPL1 COPS5 RHO PSMG1 UBE2M TRIM9 ASB4 FLOT1 KLHL6 RNF187 ATL3 GUSB PSMD11 ITGA6 PRKN FEM1B UBR1 PEX3 KCNG3 TRIM5 WDR45 FBXW2 HECW1 RUFY1 TMEM74 CUL5 CUL4A DNAJB2 FBXW7 RPN2 USP10 GM2A BAZ1B ZBTB11 UHRF2 UIMC1 RFFL ABRAXAS2 RAB1A RER1 MLLT10 STAM ASB10 VAMP7 WFS1 FNBP1 GPR137 G2E3 KCNB1 SGK2 KCNA3 WWP1 CD46 FOXO1 MAP2K7 HDAC1 NEU1 EPDR1 KCNA2 RC3H2 TRIM72 KCNS3 STK11IP USP17L12 RNF111 AP1B1 HERC4 LRBA AHNAK TRIM62 ATG2B LAPTM4A RANBP2 PELI1 SLC2A13 PHF20 GOPC RELA CBLC SEC61A2 CLU RAB7B SAMTOR WRNIP1 GNAI3 RNF212B TRIM50 RAF1 TRIM73 SRC KCNC3 CUL4B MAPK3 ATG4A MANF CFLAR RAB27A LRRC41 ASB9 OTUD6A RNF175 ACP2 ARIH2 UHRF1 ZFAND4 GLMP USP15 KCNF1 CDC23 GABARAP BIRC7 MEX3D UBE2N BORCS5 MKRN1 PSMC5 HLA-DQA1 LRSAM1 KCTD2 DNAJB12 UBL3 KDM5C DPF1 DNAJC13 RNF141 UBTD1 OS9 PIK3C3 DDI2 STAMBPL1 LONRF3 PSAP UBE2S DTX4 HLA-DMB PSMA8 ATG16L2 CALCRL FBXO11 DERL2 UBAC2 USP17L28 SELENOS GALC EDEM1 UBA6 ATP6V0B KRTAP5-9 SLC35F6 ULK1 KLHL22 HECTD3 MYSM1 WIPI2 ZBTB1 PRPF8 UBL4A RAPSN USP20 PSMD9 BIRC5 GNAQ RSF1 JADE3 MOGS TOM1 DNAJB11 IRF2BP1 DCUN1D2 UBE2G2 VBP1 NAGLU CNPY3 CPQ KCTD8 PSMB5 UBE4B KCTD13 TRIM32 NUAK1 SQSTM1 SMURF2 UBE2C TUSC1 BACH1 RNF214 ITCH TMBIM1 SIK2 CTSV RUBCNL CAV1 CD63 ANK3 ATP6V1B1 RFPL1 AP4M1 SVIP CCDC47 VPS28 STK33 STK11 UBR4 UBA52 USP30 IKBKB MSL2 TRIM15 ZBTB7B PCGF6 ULK3 KDM5B ST13 AP5Z1 IFNG KLHL25 TRIM49 CANX ASB17 CDC20 FEM1C UBQLN4 CDC34 CAPN10 SERP1 POLI SNRK USP16 PDGFRB SEC61A1 TRIM47 CTRB1 USP13 PIAS3 USP17L17 COMMD7 KCTD3 FLCN PSMG4 ZBTB46 KMT2C CISH ARMC5 OCA2 KCNS1 CREG1 RNF19A VAMP8 SCPEP1 TRIM67 CAMK2D DNAJB1 FBXL17 DDIT3 CBLL2 ANKRD13B DPM1 YOD1 SHARPIN USP3 THBS1 CGRRF1 ATP6V1A PRSS16 RNF125 AP4S1 PSMC6 GPR143 USP17L20 STX17 ALG9 USP21 PLOD1 DRAM1 PDCL SYTL3 BAHD1 GGA1 BIRC6 DPF3 ITGB1 IDS TRIML1 PDCL3 PRKAB1 KLHL36 TNIP2 ZRANB1 CTSD RNF122 KLHL40 FAU STARD3NL PPT1 MARCHF2 GAN KCNG4 PHF6 FUCA1 MARCHF1 STK36 RNF7 ENPP1 BTRC RNF112 DNM2 UBXN4 AQP2 RBCK1 DDI1 KIAA1586 RAB33B ATG4D SUPT20H KBTBD7 GNS TRIM64B TEX264 P2RX4 PI4K2A CAMK1 AQP11 SULT1C2 UBE2G1 HLA-DQA2 ERBB2 PLA2G15 PSMA5 BTBD1 TRIM25 RNF224 KCNG2 ZNRF1 SLC29A3 PAN2 RNASE1 FAF2 WSB1 PSMD10 MARCHF4 BRSK2 FBXL7 ZBTB47 CST7 ATP6V0D1 RNF20 CUL9 CRYAA CDCA3 KLHL38 ARL8A FNIP2 ABTB3 CTSC GLA BTBD7 UBE2D3 KLHL26 SACS STX8 LPXN GRID2 PTK6 MARCHF5 FBXO25 SYT7 ALG6 CLTB ARF1 TRIM49B PSMA3 MARK2 ENPEP ANAPC2 MMP13 RAMP3 NDFIP2 KCTD7 USP17L19 UBE2L6 MAN2B2 RNF41 CP NAAA TRIML2 MBTPS2 CTSH SARAF TRIP10 TSC2 TRIM64C ALPP CTSB FBXO43 MARCHF6 PLEKHF1 USP17L18 STX7 KLHL18 MNAT1 RNF145 BTBD3 CRY1 MMGT1 ZMIZ2 DNASE1 RNF17 USP17L24 ARSA FBXW8 LAMP1 CDKN1B UBE2D4 NEURL1B KLHL41 JOSD1 ATG3 LAMTOR1 RFPL3 JADE2 TP63 UBE3D STAM2 AP3D1 SPOPL NLRC4 ARSB KLHL34 ABCC10 USP9X PSMC1 DCAF5 RNF151 RAB5C RAD18 FBXW9 GPLD1 INSIG1 HERC5 ATF6 NGLY1 FBXO4 PIP4P2 MINDY1 NRG2 CTSE C18orf32 ATG10 HSP90B1 MKRN2 ATG7 COMMD4 SH3GLB1 ATG4C SELENOF CDC27 FAM8A1 LNPEP MFSD12 BCAP31 LRP2 TRIM54 EMC8 ESYT1 RAMP2 MPO GRN UBE2D2 ASB8 ISL1 CFTR FBXO28 HSPA1B KIF5B HGS MAN1A1 MEX3C SLC49A4 EEA1 ASB16 AZU1 LRR1 TRIM21 AP3S2 PSMB1 USP17L27 KCNS2 FAN1 RFPL4B USP51 CHD4 MARCHF9 VMA21 SH3KBP1 UBE2H RPS27A NPLOC4 BTBD6 FBXW12 CCL2 M6PR DTX3 KCNC1 ATF4 PTGDS SIRT2 PON2 TRIM6-TRIM34 FBXL22 SOCS1 HCK TRIM65 OST4 FOXRED2 ASS1 UBE2J2 MINDY3 GAA ZBTB7A SPRTN TMEM9 UBE2O LIPA BAK1 PSMD2 DDB1 GET1 SPHK2 ATP6V1C1 RNF25 MFSD8 ASB2 RNF185 TPR TRIM26 SEM1 RUBCN SYTL4 DOC2A FBXO21 HIF1A SZT2 FBXO39 GNAI2 NPC2 NUAK2 RHOBTB2 LAMTOR2 TAB2 PEX10 PHF8 RNF212 CPSF1 FGB KLHL32 RNF213 NSMCE2 CDC16 UBXN10 KDM5D BORCS7 UGGT2 MARCHF3 UNC45A PHF5A HEXB P2RY2 DNAJB5 ATG14 NCCRP1 HRC SLC17A5 PSMD12 FBXO33 RGS19 FBXO5 MAEA COMMD2 RCBTB1 FANCL KBTBD13 ANKRD13A GPR155 GPC3 RABGEF1 BAG2 EMC1 NPRL3 TSG101 HSPA5 CTSG CASP8 MCOLN1 MMD CNOT4 GBA1 FBXO24 BTBD2 HLA-DQB2 CLTCL1 TMEM67 SHH SRGN PHF14 TMEM175 ZNRF3 ATP6V0D2 RMND5A HERC3 TRIM10 LHCGR DAPK1 MLST8 PHF23 IFITM3 ATP13A1 EMC2 USP4 NLRC5 MCOLN2 TMEM258 RHOBTB3 TLR9 ZBTB7C LPL TRAF6 ECE1 MEFV TRIM6 HERC1 KLHL24 TRIM16 CTSK RNFT2 PHF19 PRKAA1 FBXO47 TRIM52 RNF133 BRPF1 TRIM51 TRAM1 ATG16L1 PSMA2 LNX1 ZSWIM2 USP18 MANBA SPSB4 PRKAR1A FBXL16 EIF3F MYLIP HSPA4 AGA SESN2 TRIM41 KLHL33 STS HACE1 FBXO44 UBQLN2 CLCN5 FBXL12 SPACA3 ZBTB43 GTF2H2C TTC3 DNAJB6 NEURL4 ZBTB12 TRAF3IP2 VASN HSPA1A GABARAPL1 HSPH1 ASB15 RTN3 RRAGB UBQLN1 AKT3 MAN2B1 TMEM106B KCNA6 WDTC1 FBXL6 SLC11A1 KLHL27 BFAR ECT2L ERP44 CLN5 WSB2 ARSG ATP6V1H EGFR HPS4 MUC6 PDIA6 FBXO42 RNF150 SLC2A8 CDC37L1 TXNDC11 SNX16 TP73 ACP3 PRICKLE2 ATG12 PELP1 ZBTB39 BCL2 DERL1 NACC2 CTSL CUL7 BTBD16 FUCA2 PHF13 TRAF4 KCNA7 ERN1 SLX4 KCTD21 KCTD19 RNF149 FBXL15 ATXN3 PRKCQ EMC6 PRF1 BNIP1 BIRC2 FBXO15 DEF8 SGK3 KLHL7 PCGF3 ABRAXAS1 ADA2 NOSIP E4F1 DCAF17 SF3B3 DNAJB8 HEXA TRAF2 SLC26A11 RETREG1 CHIT1 FBXL18 CACUL1 CCL20 OTUD7A LMAN1 VCP PRPF19 LMO7 RNF31 SUMF1 RAB24 PHF2 HERC2 AUP1 MCOLN3 NRG3 TNFAIP1 MUL1 TPP1 ZC3HC1 GDAP2 RNF135 USP17L26 ARK2C TRIL CHORDC1 OTULIN ATG13 NBR1 KCTD5 COP1 CXXC1 TCAF1 UCHL3 TRIM40 SEC63 UCK2 UBXN2A VEGFA ALG10B SPNS1 BACH2 RHBDD1 TAX1BP1 COMMD8 CDC26 ZBTB26 SPSB3 PDZRN3 RNF113B TRIM22 USP37 SIK1 IDUA UBXN1 WDR24 IRGM CHD5 UBE2V1 MYH1 PRKCD CTSW PCYOX1 OSTM1 PIAS4 SLC11A2 DCAF12 PSMA4 ZBTB16 PSMB6 RNASE2 LAMTOR5 EEF2 ANAPC10 HIC1 ARMC8 RNF138 RNF182 PSMD3 FTH1 UBE2U IL4I1 IVNS1ABP PPT2 DCAF10 PAAF1 CAMK1G USP36 BAX UNC45B RRAGD MAP1LC3B FBXO7 ASB7 PEBP4 GOT1 UBFD1 NEU4 GGA2 TRIM11 VPS41 HLA-DPB1 BORCS6 DCAF1 PEA15 DNAJB7 BNIP3 ELOB GABARAPL2 MARK1 UCHL5 RAB9A UBA1 FYCO1 NOAZFP PTCRA NRG1 KLHL4 USP2 KCTD15 TRIM13 HLA-DQB1 CBL IGF2R CCNF OTUB1 HSP90AB1 ATP6V1F ZBTB17 RFWD3 PSMC3IP TRIM8 GALNS UBE2L3 ZBTB5 PHLDB2 ZBTB35 MAGT1 RNF11 DNAJB14 TRIM68 HLA-DRA KBTBD8 KCTD1 NHLRC1 SERINC2 RNF215 TXNDC2 USP17L11 CUEDC2 ANAPC7 PGAP6 SLC44A2 LZTR1 RNF186 EEF2K AP1G1 BECN1 OTUD6B USP19 USP17L5 RHBDF1 HYAL3 RC3H1 RDH14 KCNA10 USPL1 MPND IBTK UBE2V2 UGGT1 CAND2 NEMF RNF130 ANKRD13C UBE2Q2 ANAPC5 TCAF2 GJA1 RNF38 PIAS2 NAPSA DCLK1 KCTD16 HGSNAT RBX1 VPS16 NAGA TNFRSF25 PARP1 DTX2 UBE2K GPR137B AKTIP COMMD1 SELENOK KCTD6 ELOA SGTB KLHL5 FBXW11 BRPF3 KCNRG ADRM1 KIF2A OTUD1 SELENOT PPP1R11 ZBTB22 DCUN1D5 STT3A PHF1 TMUB2 FLOT2 TNFSF10 STUB1 HLTF ZBTB42 NKX2-3 DCAF4 ARIH1 CAMK2B ZNF451 MON1B RNF223 CYB561A3 DCUN1D1 HUWE1 LGALS3BP TPCN1 MARCHF7 HSPB8 DCAF11 CPVL CTSF USP24 EPS15 AP1G2 NPPA LAMTOR4 ANAPC1 EVA1A NEURL1 ZBTB8B GIMAP5 SYVN1 RNF19B ZBTB20 SKP1 KBTBD2 RNF2 RNF152 JOSD2 PLBD2 PSMF1 RAB5A CDC37 MINDY4 CD68 KLHL12 ASAH1 ILRUN ZFAND6 AREL1 UBLCP1 GNPNAT1 TSC1 ANAPC4 CYLD USP48 ALG12 TMEM97 KCNV2 GGA3 DAD1 DZIP3 LTF DCAF16 UBA2 RNF114 UBE2Z ZBTB2 GANAB KCNC2 PTEN CD74 TBK1 STXBP2 CAPN1 PSMD13 OPTN FBXL3 CAMK2G ERLIN2 UBA5 NFXL1 DDOST EDEM3 HECTD2 MEAK7 FBXO2 USP17L29 TRPC4AP MIOS ZFYVE19 FOS EIF5A TRIM7 SEC62 MEX3B DNASE2 SNAPIN TNIP1 ASB11 ASB1 RNASET2 NEURL3 KCTD12 ITM2C NSMCE3 RNF6 KLHL13 CALR RFPL4A HLA-DRB5 AP1S1 MAPK8IP1 SLC15A4 STT3B PPP1R15A TRAF7 ALG13 PLA2G4F TRIM43 MTOR TOPORS TNIP3 RNF166 UBE2L5 PSMA1 FBXW5 FBXO38 VPS36 GTF2H2 FBXO32 CAPN2 RRAGA USP44 SPSB2 ZFYVE1 COMMD9 UBE2A FSD1L CTSO RNF26 LAPTM5 MYCBP2 WDR59 LMBRD1 PELI3 RTEL1 UBL5 CCZ1 PHF7 USP1 RAB40B RNF180 ASB12 USP17L15 PF4 RNF123 FBXO31 AMFR ASB18 UBE2E2 GRID1 DPM2 AP3S1 SOCS5 INSIG2 PSMB7 KCNA1 TRIM45 BABAM2 TRIM28 PRICKLE3 CRYAB BTBD8 COA7 DNAJC10 SGTA CALCOCO1 BTBD10 TMEM63A CD1B NSD1 PHF21A LNX2 USP5 ATG9A KDM2A HLA-DPA1 LGMN PDIA2 RNF10 RNF170 EGF COMMD5 PLAA SLC15A1 EIF2AK3 PCGF5 WDSUB1 NOS1 KCNV1 FBXO9 ATP6AP1 LDLR MARK4 SEC61B USP28 DPAGT1 UBB IL24 PEX14 PSMA7 ATP6V1E1 TRIM46 VAMP3 PSMB4 PRCP SH3RF1 FBXL13 UFC1 RNF144B ABCB9 SORT1 MYL11 SLC12A4 KBTBD3 PDIA4 TRIM2 LAMP2 FBXO17 DCAF13 UBE2T WDFY3 USP22 BCL10 HERPUD2 PHF21B PLD3 BLOC1S1 NDFIP1 RNF216 UNC13D DPP4 BCL6 HPSE PHF11 DPF2 DEPDC5 ECPAS TRAM2 SFTPB SKP2 ATP11A DNASE2B PARP11 HMOX1 CAMLG TRIM31 KCND3 TRIM74 UBTD2 ZBTB40 MLC1 TYR TRIM63 VHL BTD RCHY1 USP17L21 EMC3 RHOBTB1 RNF113A TPCN2 EMC10 HECTD4 KRTCAP2 UFL1 ZFAND5 USP7 ENTPD4 DNAJC18 CUL2 CLCN7 SIL1 ANAPC16 NFKB1 PSMA6 PSEN1 ZBTB45 SLC30A2 ZMIZ1 UBAP2 TCIRG1 GNPTAB PARK7 RACK1 OTUD3 APOL1 SPHK1 ZBED1 TP53 TRIM34 OBI1 MED8 RAB40C CCPG1 KLHL28 DCAF6 ANKRD27 CREB3L3 CUL3 NAE1 PSMD7 WDR45B USP47 USP40 FBXO16 KDM1B PHRF1 UBXN11 RB1CC1 NUP62 DCST1 FBXO40 PLD1 RNF208 UBE2J1 PJA1 ATP6V0A4 KCTD14 KCTD11 USP50 FZR1 HR NFE2L2 RAG1 BLTP3A UEVLD TRIM49C PSMD5 GGH NFE2L1 MARCHF11 ATP6V0A1 KLHL10 KLHL20 FBXW10 NUS1 RNF139 NEDD4 ERLEC1 AP1M2 AIRE FBXO48 ZNF547 TRIM42 TRIM14 CRBN ZNRF2 FBH1 PELI2 NAMPT DDB2 UBAC1 MAPK9 FBXO22 TMEM127 GET3 CALR3 TSPAN1 BRCA1 HSPA2 FBXO10 RNF169 VPS33A HECW2 UBE4A RNF103 KBTBD12 RPN1 KCTD10 HPS1 USP14 SCARB2 CCKAR RAD23B TFE3 BAP1 PEX2 UBE2F ZBTB18 SIDT2 DRAM2 RLIM KCNA5 DERL3 UBAP1 HSPA4L AP4B1 PIP4P1 UBC ULK2 TUSC3 ASB13 USP35 HLA-DOA SAE1 HERC6 KLHL21 ROCK1 CTSS NEURL2 TRIM77 CTSZ ITGA3 BTBD9 PSME1 MPDU1 CRHBP CST3 KAT6A LONRF1 GNB1 ANPEP ANKFY1 ZBTB38 WDR41 SLC15A3 PSMB11 UBXN7 ABCA2 RNF146 ERP27 STARD3 ZBTB34 PRDX6 POLH SLC37A3 PIKFYVE MTMR8 RNF167 UFD1 ABTB2 DPP7 TRIM64 UBE2E3 TRAF3 CDH1 GNPTG CLTA ITGB4 NSF ZBTB33 CX3CL1 CAMKK2 TRIM56 MDM4 PSMB10 PCSK9 UBE2D1 CHMP2B ATP6V0A2 ZBTB48 SHKBP1 SH3RF3 ASPSCR1 UNKL RAB40A DTX1 TRIM69 ARL8B SFTPD PEDS1 RNF39 NFX1 KCND1 KLHL11 TMEM259 AIPL1 PKD1L3 RAC1 MYO18A SOCS6 CASP4 ATP6V1G1 LRP1 BTBD18 SAR1A USP38 NSD3 TRIM4 GLB1 SARS2 GZF1 RNF5 ZBTB24 HARBI1 PML KLHL31 VMA22 TOMM34 PSMD14 CD1D FBXO45 TRIP12 NSFL1C SLC48A1 ZBTB3 ATG4B ZFAND3 ERLIN1 ZBTB41 SCEL USP12 ZBTB25 NAPG ATP13A2 RMND5B RNFT1 KCTD17 CDKN1A PHF3 CD1E BRAP INTS12 SEL1L ZBTB44 RNF183 TRIM48 USP17L2 RNF43 UBE2Q1 ANXA11 PSME2 TNFAIP3 BRCC3 ZBTB10 NCSTN KCTD4 UBOX5 ZBTB9 PJA2 UBXN6 USP45 USP25 PNCK COMMD3 C10orf90 ZNF592 BAZ2B KCNA4 AP1S3 HLA-DRB1 KBTBD6 VAMP4 MEX3A CCIN PDC PRICKLE1 PEX12 TXNDC5 MIB2 ACP5 DNAJC5 HIC2 PIK3R4 ANAPC11 ZBTB37 TRIM3 CTBS TXNDC16 UBA3 ATIC MFSD1 FBXW4 HSPA1L NSMCE1 KCTD18 PRKAA2 UBE2E1 SNAP23 BARD1 ANKIB1 AP3B2 BNIP3L FBXO6 UBE2QL1 PSEN2 RNF4 LAMP3 BCL6B SGSH CBLL1 CLCN6 SCARB1 TIAL1 RNF121 FBXL2 RMC1 RNF207 MYNN ENC1 RNASE6 MDM2 BID ADA ELANE ERO1A PCGF1 KLHL30 USP11 HYAL1 USP53 RAB40AL KLHL15 CTNS USP17L25 SPG11 XBP1 KCND2 PHF20L1 FBXO34 ZBTB49 LITAF REV1 FKBP1B USP46 ATG101 STX3 UBXN8 EIF4G1 RPTOR RNF32 RNF40 ATP6V1B2 EMC7 BRSK1 PSMC3 PSAPL1 BAZ1A FBXL14 RHBDD2 VPS33B MAN1B1 TRIM27 ZBTB4 USP17L22 KCNE1 VPS4B ATG9B FBXO41 FBXO3 USP32 FBXO36 ALDOB PRTN3 ATG2A COMMD10 ERCC8 ZBTB32 RHEB TRIM23 UBA7 OTUD5 CXCR4 ALG8 AHSA1 TRIM61 CASP3 UBR7 ZFP91 MARK3 UBE3B TRIM60 ZBTB21 RAB2A MARCHF8 UVRAG CASP1 UBXN2B CBX4 RFT1 FAM20C NACC1 AKT1 TRIM55 COMMD6 TRIM29 KEAP1 RAB14 KDM7A KLHL42 VPS39 ALG10 KMT2D ZNF185 HSPA8 ZNRF4 TM9SF1 RNF148 KBTBD11 SHPRH NAGPA MAP1LC3A BAG3 MID2 PSME4 OTULINL NAPA SLC36A1 HAUS7 RCN3 AP1M1 HLA-DMA VPS18 DAGLB ATP6V1C2 SOCS3 SEL1L2 SIAH1 VPS8 ALG11 ARSD USP43 ZUP1 UMOD RNF168 PLB1 KCTD20 RSPRY1 DCLK2 SIRT1 FBXO46 TMUB1 LTN1 CDKN2A TOR1B MLEC RNF181 BAG5 TLR3 UBR3 SPOP LONP2 AP3M2 CHID1 RFPL2 NSD2 FAS ANAPC13 TRIM36 ARRB1 GET4 COL6A1 FBXO8 FNIP1 SMPDL3A CLGN AKT2 FOXO3 OTUD4 CXCR2 SOCS2 UBR2 ANKUB1 KCNG1 PATZ1 CLTC ZBTB6 EIF4EBP1 POLK ASB14 SLC31A1 GAPDH NPRL2 CD164 RAD23A SOCS4 ABCA5 EIF2AK2 ELOC FBXL8 PLBD1 EMC9 USP49 ABCA3 TOM1L1 UBE2R2 RNF128 GNB4 MKRN3 USP34 GNAI1 BIRC3 NEDD4L BAG6 ALG5 ADRB2 FAF1 SMURF1 ATG5 TMEM192 BCL2L1 SMPD1 MAP1LC3C ITPR1 VMP1 UNK SH3GL2

Column: jcb_202604135_tables2.xlsx-Sheet1-Unnamed_3
Genes (347): RPS8 GAR1 TAF2 FLNC SART1 TMTC3 TBC1D10B KRT9 RPS3A ITGA3 INO80B PGAM5 SF3B3 RPL7 RPS6 NPTN MRPS12 ACSL4 RPL10A HMGB1 RPS16 RPS9 RBBP6 RALYL HSPD1 H1-10 HADHB HNRNPF ESF1 YLPM1 YBX1 H1-3 PLEC HNRNPK CNTNAP1 CCDC167 HSPA8 C11orf98 STT3B EWSR1 PDHA1 TRIM6 HNRNPD USP2 RPL12 FBL RPS2 SNRPD1 RPN2 SERPINH1 HP1BP3 RPS11 CDC5L LMNA SCARB1 FUS PDIA3 NUCLEOLIN MPHOSPH10 RPL7A LMNB1 MRPL14 KRT8 HM13 RPL17 SFPQ RPS20 SNRPA1 TRIM32 HNRNPH1 RPS17 PRPF38B RPA1 PHF3 H1-0 EIF4A1 C1orf35 RPL4 PA2G4 SLC25A3 RPL35 RPL34 ACSL3 SPTY2D1 MYBBP1A HNRNPR TSLIG3B CLPX DHRS2 RPLP2 RPS15 PRPF19 DAD1 EIF5B TOR1AIP1 NSRP1 SNRPD2 SRP14 MANF SARNP TCOF1 RPS24 TRIP12 HRNR TMA16 UTP14A RPL26 FAM133A ZC3H4 CCDC137 BCLAF1 RBM28 HMGN1 RPL24 PCK2 PES1 MUC19 RAB2A MAGT1 ACVR1B SERBP1 RPL14 MORF4L2 CWC25 CCDC59 HMGB2 TMEM33 SRRM2 ADAM15 ACTB REXO4 MED19 KRT5 UBA52 EEF1A1 DHX9 RAB10 CCDC124 H2AZ2 ATP6AP2 DHX15 RPS19BP1 HSPA5 VCP HNRNPU LAMC2 CHTOP FAU TGFBR1 NUMA1 CCNT1 EXOSC10 EP400 SLC1A5 SRRM1 PUF60 HMGN2 VIM NOP14 LAMB3 TUBB RTCB MRPL34 NSA2 SF3B1 FKBP1A RPS14 CEP85 RPL38 RPS15A POLR2A EDF1 ERLIN1 RPS18 LUC7L3 PRPF40A ARGLU1 TOP1 DDX1 HSD17B4 RHOC RPS7 EFTUD2 WBP11 RPL22L1 NOL10 NONO RPL8 H1-1 RBMX ITGB1 FIP1L1 ACVR1 MRPL33 CCDC47 RPL23 DDX5 RPL22 TUBA1A SCAF1 TENT4B PPIB RPS27L U2AF1 RPL23A PPT1 ZCCHC17 TSLIG3A DCD TUFM BMPR1A HSPA9 RPS13 COPA ALB UGT8 THOC2 MCM5 GPCPD1 SPATS2L RPL15 CCT8 RPL18 RPL36A BMS1 BSG MAP1A RPS19 TMA7 RPL36AL HADHA RP9 SREK1 SMC3 PRNP NMT1 FASN CCT3 THRAP3 U2AF2 TMEM43 RPS23 DDX21 RPL3 TCP1 CDC50A SLC25A5 KRT2 RPN1 RPL21 KRT1 RPL13 U2SURP EDIL3 SEC61A1 RPL27A RPL6 FRG1 SRSF11 ATP6AP1 H2BC18 DKC1 HNRNPC HNRNPM NOP2 CPSF7 EBNA1BP2 KRR1 TUBB4B EMC1 NOC3L CAVIN1 SERF2 ATXN7 PHF8 MYH9 DRG1 CDC42EP1 RPS3 RBM15 SDAD1 ALYREF HNRNPA2B1 LUC7L2 SNRNP27 RBM14 RSL1D1 NKAPD1 HNRNPA1 VMA21 MRPS11 CPSF6 HNRNPA3 KRT10 DDX3X NOLC1 PKM SHKBP1 EIF1AX RPL11 LLPH TMEM9 CANX CAD HNRNPL CKAP4 PPIL4 PHF6 CDK12 SMNDC1 RRBP1 GPKOW RPS26 RBM17 SMC1A RPL31 SNRNP200 PCBP1 FAM32A RPL39 ARL6IP4 POLR1A RPS4X SNRPB2 RPL18A RCC1 DDOST FLNA PFN1 TTF1 NUDT21 ADAR NAT10 ACLY HMGA1 NOP58 PDIA6 RPL19 DDX17 RBM39 POLR1F RPS25 FSAF1 RPL29 SREK1IP1 PAK1IP1 ATP5F1A
